Paper: PMC8703172
Gene lists read by software from the paper's tables and supplementary files (Rummagene). Names were converted to human gene symbols, whatever the organism studied; row order is not kept.

Column: Table3.xls-Sheet1-Unnamed_0
Caption: Click here for additional data file
Genes (81): ACKR3, BCL2, BCL2L1, CCL18, CCL2, CCL20, CCL21, CCL28, CCL4, CCL5, CCR1, CCR10, CCR2, CCR4, CCR7, CCR9, CD274, CSF1, CSF2, CSF3, CTLA4, CXCL1, CXCL10, CXCL11, CXCL12, CXCL2, CXCL5, CXCL8, CXCL9, CXCR1, CXCR2, CXCR3, CXCR4, CXCR5, EGF, EGFR, FASLG, FOXP3, GBP1, GZMA, GZMB, HIF1A, HLA-A, HLA-B, HLA-C, IDO1, IFNG, IGF1, IL10, IL12A, IL12B, IL13, IL15, IL17A, IL1A, IL1B, IL2, IL23A, IL4, IL6, IRF1, KITLG, MICA, MICB, MIF, MYC, MYD88, NFKB1, NOS2, PDCD1, PTGS2, SPP1, STAT1, TGFB1, TLR2, TLR3, TLR4, TNF, TNFSF10, TP53, VEGFA

Column: Table2.xlsx-Sheet1-gene_name
Caption: Click here for additional data file
Genes (83): ACTG1, AJUBA, AMOT, AMOTL1, AMOTL2, CASP3, CCNE1, CCNE2, CRB1, CRB2, CRB3, CSNK1D, CSNK1E, DCHS1, DCHS2, DIAPH2, DLG1, DVL2, FAT1, FAT2, FAT3, FAT4, FJX1, GPC5, HIPK2, HMCN1, LATS1, LATS2, LIMD1, LIX1L, LLGL1, LLGL2, LPP, MAPK10, MEIS1, MOB1A, MOB1B, MPDZ, MST1, MYC, NF2, NPHP4, PALS1, PARD3, PARD6G, POTEF, PPP2CB, PPP2R1A, PPP2R2D, PRKCI, PRKCZ, PTPN14, RASSF2, RASSF4, RERE, SAV1, SCRIB, SMAD1, STK3, STK4, TAOK1, TAOK2, TAOK3, TEAD1, TEAD2, TEAD3, TEAD4, TJP1, TJP2, TP63, TSHZ1, TSHZ2, TSHZ3, WNT1, WTIP, WWC1, WWTR1, YAP1, YWHAB, YWHAE, YWHAQ, YWHAZ, ZDHHC18
